Paper: PMC11294833 (part 3 of 4)
Gene lists read by software from the paper's tables and supplementary files (Rummagene). Names were converted to human gene symbols, whatever the organism studied; row order is not kept.

Column: mmc4.xlsx-A_Differential_analysis-Unnamed_0
Genes (2452): AAAS AAR2 AARS2 AATF ABCC1 ABCC2 ABCC3 ABCD3 ABCF1 ABCF2 ABHD12 ABI1 ABI2 ABLIM1 ABRAXAS2 ACAA1 ACAA2 ACACA ACACB ACAD10 ACAD9 ACADM ACADS ACADSB ACADVL ACAT1 ACBD3 ACBD5 ACIN1 ACLY ACO2 ACOT1 ACOT2 ACOT9 ACSF3 ACSL3 ACSL4 ACTA2 ACTG1 ACTL6A ACTN1 ACTN4 ACTR1A ACTR2 ACTR3 ACYP2 ADAR ADD1 ADGRB1 ADNP ADRM1 AFAP1 AFDN AFF4 AGFG1 AGMAT AGO3 AGPS AGR2 AHCTF1 AHCY AHCYL1 AHNAK AHNAK2 AHSA1 AIFM1 AIFM2 AIMP1 AIMP2 AK2 AKAP1 AKAP12 AKAP13 AKAP17A AKAP8 AKAP8L AKR1B10 AKR1B15 AKR1C2 AKR1C4 ALDH18A1 ALDH1A1 ALDH1B1 ALDH2 ALDH3A1 ALDH3A2 ALDH3B1 ALDH4A1 ALDOA ALG1 ALG2 ALYREF AMHR2 ANAPC1 ANAPC4 ANAPC5 ANAPC7 ANKHD1 ANKLE2 ANKRD17 ANLN ANTXR1 ANXA1 ANXA11 ANXA4 ANXA7 AP1B1 AP1G1 AP1M1 AP2A1 AP2A2 AP2B1 AP2M1 AP2S1 AP3B1 APC API5 APOBEC3B APOBEC3D APTX AQR ARCN1 ARF1 ARF4 ARF5 ARF6 ARFGAP1 ARGLU1 ARID1A ARID1B ARID2 ARID4B ARL1 ARL6IP4 ARL8A ARPC1B ARPC2 ARPC3 ARPC4 ASCC1 ASCC2 ASCC3 ASF1B ASH2L ASPH ATAD1 ATAD2 ATAD3A ATAD3B ATAD5 ATF1 ATG9A ATL2 ATL3 ATP13A1 ATP1A1 ATP2A2 ATP2B1 ATP2C1 ATP5F1A ATP5F1B ATP5F1C ATP5MF ATP5MG ATP5MK ATP5PD ATP5PO ATP6V0D1 ATP6V1A ATP6V1B2 ATP6V1D ATP6V1E1 ATP6V1G2 ATP6V1H ATP7A ATRX ATXN2 ATXN2L AUP1 AURKA AURKB AXL BABAM1 BABAM2 BAG2 BAG4 BAG5 BAG6 BAIAP2 BAIAP2L1 BANF1 BASP1 BAZ1A BAZ1B BAZ2A BBX BCAP31 BCAS2 BCKDHA BCLAF1 BCORL1 BEND3 BET1 BET1L BICD1 BIRC6 BLM BMP2K BMS1 BNIP1 BOD1L1 BOLA2 BOP1 BPHL BPTF BRCA1 BRCA2 BRCC3 BRD4 BRD7 BRIP1 BRIX1 BTF3 BTRC BUB3 BUD13 BUD31 BYSL BZW1 C17orf75 C19orf25 C1QBP C1orf35 C2CD5 CACYBP CAD CALCOCO2 CALD1 CAMK2D CAMK2G CAND1 CANX CAPN1 CAPN2 CAPNS1 CAPRIN1 CAPZA1 CAPZA2 CAPZB CARM1 CASK CAT CAV1 CAVIN1 CBLL1 CBX1 CBX3 CBX5 CBX8 CCAR1 CCAR2 CCDC12 CCDC137 CCDC6 CCNB1 CCNH CCNK CCNL1 CCNT1 CCT2 CCT3 CCT4 CCT5 CCT6A CCT7 CCT8 CD2AP CD2BP2 CD44 CDC16 CDC23 CDC27 CDC37 CDC40 CDC42 CDC42BPA CDC42BPB CDC5L CDC73 CDCA2 CDCA5 CDCA8 CDH1 CDH2 CDIPT CDK1 CDK11A CDK12 CDK13 CDK5RAP1 CDK5RAP3 CDK7 CDK9 CDKAL1 CDKN2AIP CDR2 CDS2 CDYL CEBPZ CELF1 CEMIP2 CENPB CENPF CENPV CEP131 CEP170 CEP350 CEP55 CFAP20 CFL1 CGAS CHAMP1 CHCHD3 CHCHD4 CHD1 CHD3 CHD4 CHD6 CHERP CHLSN CHMP4B CHMP6 CIP2A CISD2 CIT CIZ1 CKAP4 CKAP5 CLASP1 CLASRP CLCC1 CLINT1 CLMN CLP1 CLPX CLTA CLTC CLUH CMAS CMTR1 CNN3 CNNM1 CNOT1 CNOT11 CNOT12 CNOT2 CNOT3 CNOT7 CNOT9 CNP COASY COIL COMMD10 COMT COPA COPB1 COPB2 COPE COPG1 COPG2 COPS2 COPS3 COPZ1 COQ3 COQ6 COQ8A COQ8B CORO1B CORO1C COX17 COX4I1 COXFA4 CPNE1 CPNE3 CPNE4 CPNE7 CPOX CPS1 CPSF1 CPSF2 CPSF3 CPSF4 CPSF6 CPSF7 CPT1A CPT2 CRIP2 CRKL CRNKL1 CRNN CROCC CRYZ CS CSDE1 CSE1L CSNK1A1 CSNK2A2 CSNK2A3 CSNK2B CSRP1 CSRP2 CSTB CSTF1 CSTF2 CSTF2T CSTF3 CSTPP1 CTBP2 CTCF CTNNA1 CTNNA2 CTNNB1 CTNND1 CTPS1 CTR9 CTSB CTSL CTTN CUL1 CUL4A CUL4B CUX1 CWC15 CWC22 CWC25 CYB5A CYBC1 CYFIP2 CYP24A1 CYP2S1 DAP3 DAPK1 DARS1 DARS2 DAZAP1 DBN1 DBNL DBT DCAF13 DCAF7 DCBLD2 DCD DCTN1 DCTN2 DDB1 DDRGK1 DDX1 DDX10 DDX17 DDX18 DDX19B DDX20 DDX21 DDX23 DDX24 DDX27 DDX31 DDX39A DDX39B DDX3X DDX3Y DDX41 DDX42 DDX46 DDX47 DDX49 DDX5 DDX50 DDX51 DDX52 DDX54 DDX55 DDX56 DDX6 DDX60L DECR2 DEK DENND4C DERL1 DGCR8 DGUOK DHCR7 DHRS3 DHRS7 DHX15 DHX16 DHX29 DHX30 DHX32 DHX33 DHX35 DHX36 DHX37 DHX38 DHX57 DHX8 DHX9 DIAPH1 DIDO1 DIMT1 DIS3 DKC1 DLAT DLD DLG1 DLG5 DLST DMAP1 DNAJA1 DNAJA2 DNAJA3 DNAJB6 DNAJC10 DNAJC11 DNAJC13 DNAJC7 DNM1 DNM2 DNMT1 DNTTIP1 DNTTIP2 DOCK7 DPF2 DPM1 DPY30 DPYSL2 DRG1 DROSHA DSG2 DSN1 DSP DST DSTN DUT DVL2 DYNC1H1 DYNC1LI1 DYNLL2 EAPP EARS2 EBNA1BP2 ECH1 ECHS1 ECT2 EDC3 EDC4 EEA1 EED EEF1B2 EEF1D EEF1E1 EEF1G EEF2 EFHD2 EFL1 EFR3A EFTUD2 EGFR EGLN1 EHBP1 EHBP1L1 EHD2 EHD3 EHMT1 EHMT2 EIF2A EIF2AK2 EIF2S2 EIF2S3B EIF3A EIF3B EIF3CL EIF3D EIF3E EIF3F EIF3G EIF3H EIF3I EIF3J EIF3K EIF3L EIF3M EIF4A2 EIF4A3 EIF4B EIF4E2 EIF4G1 EIF4G2 EIF4H EIF5AL1 EIF5B EIF6 ELAC2 ELAVL1 ELL ELOA ELOC ELOVL5 ELP1 EMC1 EMD EME1 EMG1 EML4 EMSY ENO1 EP300 EP400 EPB41L1 EPB41L2 EPB41L4B EPHA2 EPN2 EPN3 EPRS1 EPS15L1 EPS8L2 ERAL1 ERBIN ERCC2 ERCC3 ERCC4 ERCC5 ERGIC2 ERH ERLIN1 ERLIN2 ERO1A ESCO2 ESF1 ESS2 ESYT1 ESYT2 ETF1 ETFA ETFB ETFDH EWSR1 EXD2 EXOSC1 EXOSC10 EXOSC2 EXOSC3 EXOSC4 EXOSC5 EXOSC6 EXOSC7 EXOSC8 EXOSC9 EZH2 EZR FADS1 FADS2 FAF2 FAM120A FAM50B FANCD2 FANCI FAR1 FARS2 FARSA FARSB FASN FASTKD2 FASTKD4 FASTKD5 FAU FBL FBLL1 FDXR FECH FEN1 FERMT1 FGF2 FH FHL2 FIGNL1 FIP1L1 FKBP15 FKBP3 FKBP4 FKBP8 FLAD1 FLII FLNA FLNB FLOT1 FLOT2 FLYWCH1 FLYWCH2 FMR1 FN3KRP FNBP4 FNDC3A FNDC3B FOSL1 FOSL2 FOXK1 FRG1 FTSJ3 FUBP1 FUBP3 FUS FXR1 FXR2 FYCO1 G3BP1 G3BP2 G6PD GADD45GIP1 GAK GANAB GAPDH GAR1 GARS1 GART GATAD1 GATAD2A GATAD2B GATD3 GBF1 GCC2 GCN1 GEMIN2 GEMIN4 GEMIN5 GEMIN6 GET4 GFM1 GFM2 GFPT1 GGCT GIGYF2 GIT1 GKAP1 GLDC GLE1 GLRX5 GLS GLUD2 GLYR1 GMPS GNA13 GNAI1 GNAI2 GNAS GNB1 GNG12 GNL2 GNL3 GNL3L GNPAT GOLGA2 GOLGA3 GOLGA4 GOLGA5 GOLGB1 GOPC GOSR1 GOT2 GPAT3 GPAT4 GPATCH1 GPATCH4 GPATCH8 GPD2 GPKOW GPRC5A GPS1 GRAMD1A GRAMD1B GRAMD2B GRPEL1 GRWD1 GSPT1 GSPT2 GSR GSTK1 GSTP1 GTF2A1 GTF2F2 GTF2H1 GTF2I GTF3C1 GTF3C2 GTF3C3 GTF3C4 GTF3C5 GTF3C6 GTPBP4 GTPBP6 H1-10 H1-2 H1-3 H1-4 H1-5 H2AC11 H2AX H2AZ2 H2BC1 H2BC4 H3-7 H4C1 HACD3 HACL2 HADH HADHA HADHB HARS2 HAT1 HAUS6 HBD HCCS HCFC1 HCK HDAC1 HDAC2 HDAC3 HDAC7 HDGF HDGFL2 HDHD3 HDHD5 HDLBP HEATR1 HELLS HERC2 HEXIM1 HFE HGS HINT2 HIP1 HK1 HKDC1 HLA-E HM13 HMCN1 HMGCL HMMR HMOX2 HNF1B HNRNPA0 HNRNPA1L2 HNRNPA2B1 HNRNPA3 HNRNPAB HNRNPC HNRNPD HNRNPDL HNRNPF HNRNPH1 HNRNPH2 HNRNPH3 HNRNPK HNRNPL HNRNPLL HNRNPM HNRNPR HNRNPU HNRNPUL1 HNRNPUL2 HP1BP3 HPCA HPRT1 HRAS HSD17B10 HSD17B11 HSD17B12 HSDL1 HSDL2 HSP90AA1 HSP90AB1 HSP90B1 HSPA1A HSPA2 HSPA4 HSPA5 HSPA6 HSPA8 HSPA9 HSPB1 HSPBP1 HSPD1 HSPE1 HSPH1 HTATSF1 HUWE1 IARS1 IARS2 IBA57 ICE1 ICE2 IDH2 IDH3A IDH3B IDH3G IFI16 IGBP1 IGF2BP1 IGF2BP3 IGF2R IK ILF2 ILF3 IMMT IMP3 IMPDH2 INA INCENP INF2 ING3 INPP5K INTS1 INTS10 INTS12 INTS13 INTS14 INTS15 INTS4 INTS5 INTS6 INTS7 IPO5 IPO7 IQGAP1 IRF2BP1 IRF2BP2 ISCA2 ISOC2 IST1 ISY1 ITGA3 ITGA6 ITGB1 ITGB4 ITGB6 ITPR2 ITPR3 ITPRID2 JAK1 JCAD JPT1 JPT2 JUNB JUND JUP KANK1 KANK2 KAT5 KATNAL2 KCTD3 KDELR2 KDM1A KDM2A KDM3B KHDRBS1 KHSRP KIAA1671 KIDINS220 KIF11 KIF14 KIF16B KIF18B KIF20A KIF20B KIF22 KIF23 KIF2A KIF4A KIF5B KIFC1 KIFC3 KIN KIRREL1 KLC1 KLC2 KLF10 KMT2A KMT2B KNOP1 KNSTRN KPNA1 KPNA2 KPNA3 KPNA4 KPNA6 KPNB1 KRAS KRI1 KRT18 KTN1 KYNU L2HGDH L3MBTL2 LACTB LACTB2 LAMTOR1 LANCL2 LARP1 LARP4 LARP4B LARP7 LARS1 LARS2 LAS1L LASP1 LBR LCLAT1 LDAF1 LDAH LDHA LDHB LEMD3 LENG8 LEO1 LETM1 LGALS1 LGALS3BP LIG3 LIMA1 LIMCH1 LLPH LMNA LMNB1 LMNB2 LMO7 LOC102724594 LONP1 LPCAT1 LPCAT2 LPP LRPPRC LRRC59 LRRFIP1 LRWD1 LSG1 LSM12 LSM14A LSM2 LSM6 LSM8 LUC7L2 LUC7L3 LUZP1 LYAR MACF1 MACO1 MACROH2A1 MAD1L1 MAGED2 MAGOHB MAIP1 MAK16 MAP1B MAP4 MAP7 MAP7D1 MAPK1IP1L MAPRE1 MARCKS MARK1 MARS1 MASTL MAT2A MATR3 MAVS MBD1 MBD2 MBD3 MBNL2 MBOAT7 MCCC1 MCCC2 MCM2 MCM3 MCM3AP MCM4 MCM5 MCM6 MCM7 MCMBP MCU MDC1 MDH2 MDN1 MED1 MED12 MED13 MED14 MED15 MED16 MED17 MED23 MED27 MEPCE MET METTL16 METTL17 MFAP1 MFF MGA MGST1 MGST3 MIA2 MIA3 MICAL2 MICU2 MIDEAS MINK1 MIS18A MIS18BP1 MISP MKI67 MLF2 MLH1 MLLT1 MLPH MMAB MMS19 MNAT1 MORC4 MORF4L2 MOSPD2 MOV10 MPDZ MPHOSPH6 MPRIP MRE11 MRM3 MRPL1 MRPL10 MRPL12 MRPL13 MRPL14 MRPL15 MRPL16 MRPL17 MRPL19 MRPL2 MRPL20 MRPL21 MRPL22 MRPL23 MRPL24 MRPL28 MRPL3 MRPL30 MRPL32 MRPL37 MRPL38 MRPL39 MRPL4 MRPL41 MRPL43 MRPL44 MRPL45 MRPL47 MRPL49 MRPL50 MRPL51 MRPL53 MRPL57 MRPL58 MRPL9 MRPS10 MRPS11 MRPS15 MRPS16 MRPS17 MRPS18B MRPS2 MRPS21 MRPS22 MRPS23 MRPS25 MRPS26 MRPS27 MRPS28 MRPS31 MRPS34 MRPS35 MRPS5 MRPS6 MRPS7 MRPS9 MSH2 MSH3 MSH6 MSN MSRB2 MT-CO2 MTA1 MTA2 MTA3 MTCH2 MTCL1 MTDH MTERF3 MTFR1 MTG1 MTHFD1 MTHFD1L MTHFD2 MTO1 MTPAP MTREX MTUS1 MVP MXRA7 MYBBP1A MYH10 MYH14 MYH9 MYL3 MYL6 MYL9 MYLK MYO15B MYO18A MYO19 MYO1B MYO1C MYO1D MYO1E MYO5A MYO5C MYO6 MYOF NACA NACC1 NAMPT NAP1L1 NAPA NARS2 NASP NAT10 NBAS NBN NCAPD2 NCAPD3 NCAPG NCAPG2 NCAPH NCBP1 NCBP2 NCBP3 NCKAP1 NCLN NCOA3 NCOA4 NCOA5 NCOR1 NCOR2 NDC1 NDFIP1 NDUFA10 NDUFA5 NDUFA9 NDUFS1 NDUFS2 NDUFS3 NDUFS6 NDUFS8 NDUFV1 NDUFV2 NEDD4 NEDD4L NEK9 NELFE NEMP1 NF1 NF2 NFIC NFS1 NFU1 NFYC NGDN NHERF2 NHP2 NHS NIBAN2 NIFK NIN NIP7 NIPBL NIPSNAP2 NKAPL NKRF NLRP2 NME1 NNMT NOC2L NOC3L NOC4L NOL10 NOL11 NOL4 NOL6 NOL8 NOL9 NOLC1 NOM1 NONO NOP14 NOP2 NOP56 NOP58 NOSIP NPC1 NPEPPS NPM1 NPM3 NQO1 NR3C1 NRP1 NSA2 NSD2 NSD3 NSDHL NSF NSFL1C NSRP1 NSUN2 NT5C2 NTPCR NUBPL NUCLEOLIN NUDC NUDT16L1 NUDT19 NUDT21 NUFIP2 NUMA1 NUMB NUP107 NUP133 NUP153 NUP155 NUP160 NUP188 NUP205 NUP214 NUP35 NUP43 NUP50 NUP54 NUP58 NUP62 NUP85 NUP88 NUP93 NUP98 NVL NXF1 OAS3 OAT OCIAD1 OCIAD2 OCLN OCRL OFD1 OGDH OGT OIP5 ORC2 ORC3 ORC5 OSBPL8 OTUB1 OXSR1 P4HB PABPC1 PABPC4 PABPN1 PAF1 PAICS PAIP1 PAK2 PALLD PALM2AKAP2 PALS1 PAPSS2 PARD3 PARK7 PARN PARP1 PARP4 PARS2 PATJ PAWR PAXBP1 PAXIP1 PBRM1 PC PCBP1 PCBP2 PCCA PCCB PCF11 PCID2 PCK2 PCLAF PCM1 PCMT1 PCNA PCYT1A PDAP1 PDCD11 PDCD5 PDCD6 PDCD6IP PDE12 PDE8A PDHA1 PDHB PDHX PDIA3 PDIA6 PDLIM1 PDPR PDS5A PDS5B PDZD11 PDZD8 PEF1 PEG10 PELP1 PES1 PEX1 PEX14 PEX5 PEX6 PFAS PFDN2 PFKFB3 PFKP PFN1 PFN2 PGAM5 PGD PHAX PHB1 PHB2 PHC2 PHC3 PHF14 PHF23 PHF3 PHF5A PHF6 PHLDB2 PHRF1 PI4K2A PI4KA PIAS1 PICALM PIGK PIK3C2A PIK3R4 PINX1 PITRM1 PKM PKMYT1 PKP2 PKP3 PKP4 PLAA PLCD3 PLEC PLEKHA6 PLEKHA7 PLEKHG3 PLIN3 PLK1 PLOD1 PLOD2 PLPBP PLRG1 PLS3 PLXNB2 PML PMPCA PMPCB PMS1 PNN PNO1 PNPLA6 POGZ POLA1 POLA2 POLD1 POLD2 POLD3 POLDIP2 POLDIP3 POLE POLR1A POLR1B POLR1C POLR1E POLR1F POLR1G POLR2A POLR2B POLR2C POLR2E POLR2H POLR2I POLR2L POLR3A POLR3C POLR3F POLRMT POM121C PON2 POP1 POP4 POR PPA1 PPA2 PPAN PPFIBP1 PPHLN1 PPIA PPIE PPIG PPIH PPIL1 PPIL2 PPIL3 PPIL4 PPL PPM1G PPOX PPP1CA PPP1CB PPP1CC PPP1R10 PPP1R12A PPP1R15B PPP1R8 PPP1R9A PPP1R9B PPP2CA PPP2R1A PPP2R2A PPP4R3A PPP6R1 PPP6R3 PQBP1 PRAF2 PRAG1 PRC1 PRDX1 PRDX3 PRDX5 PRDX6 PREB PREX1 PRIM2 PRKAR2A PRKCA PRKDC PRMT1 PRMT5 PRORP PRP4K PRPF18 PRPF19 PRPF3 PRPF31 PRPF38A PRPF38B PRPF4 PRPF40A PRPF40B PRPF6 PRPF8 PRR12 PRRC1 PRRC2A PRRC2B PRRC2C PSIP1 PSMA8 PSMC1 PSMC2 PSMC3 PSMC4 PSMC5 PSMC6 PSMD1 PSMD14 PSMD2 PSMD3 PSMD5 PSME1 PSME2 PSME3 PSME3IP1 PSMG1 PSPC1 PTBP1 PTBP3 PTCD1 PTCD3 PTDSS1 PTGES3 PTK2 PTPN1 PTPN11 PUF60 PUM1 PUM3 PURA PUS1 PUS7 PWP2 PYCR1 PYCR2 PYGB QARS1 QKI QRICH1 QSER1 RAB10 RAB11B RAB11FIP1 RAB11FIP2 RAB11FIP5 RAB12 RAB13 RAB14 RAB18 RAB1A RAB1B RAB21 RAB27B RAB2A RAB32 RAB34 RAB35 RAB3B RAB3D RAB5C RAB6B RAB7A RAB8A RAB9A RAC2 RACGAP1 RACK1 RAD18 RAD21 RAD23B RAD50 RAE1 RAI1 RAI14 RALY RAMAC RAN RANBP2 RANBP3 RANBP6 RANBP9 RANGAP1 RAP1B RAP2A RAP2C RARS1 RARS2 RAVER1 RBBP4 RBBP5 RBBP6 RBBP7 RBFOX1 RBM10 RBM12 RBM12B RBM14 RBM15 RBM15B RBM17 RBM19 RBM22 RBM25 RBM26 RBM27 RBM28 RBM34 RBM39 RBM4 RBM42 RBM47 RBM6 RBM7 RBM8A RBMS2 RBMX RBMX2 RCC1 RCC2 RCL1 RCOR1 RDH11 RDX RECQL RECQL5 REPS1 RETREG3 RFC1 RFC2 RFC3 RFC4 RFC5 RGPD4 RGPD5 RGPD8 RHBDD2 RHEB RHOC RHOF RHOG RHOT1 RHOT2 RIF1 RING1 RINT1 RIOX1 RIOX2 RIPOR2 RLIG1 RMI2 RMP64 RNF121 RNF169 RNF2 RNF20 RNF213 RNF40 RNH1 RNMT RNPS1 RO60 ROCK2 RP9 RPA1 RPA2 RPA3 RPAP3 RPF2 RPL10A RPL10L RPL11 RPL12 RPL13 RPL14 RPL15 RPL17 RPL18 RPL18A RPL19 RPL21 RPL22 RPL23 RPL23A RPL24 RPL26 RPL27 RPL27A RPL28 RPL29 RPL3 RPL30 RPL31 RPL32 RPL34 RPL35 RPL35A RPL36 RPL36AL RPL37A RPL38 RPL4 RPL5 RPL6 RPL7 RPL7A RPL7L1 RPL8 RPL9 RPLP2 RPN1 RPN2 RPP14 RPP30 RPP38 RPRD1B RPRD2 RPS10 RPS11 RPS12 RPS13 RPS14 RPS15A RPS16 RPS17 RPS18 RPS19BP1 RPS2 RPS20 RPS21 RPS23 RPS24 RPS25 RPS27 RPS27L RPS28 RPS3 RPS3A RPS4X RPS5 RPS6 RPS6KA5 RPS7 RPS8 RPS9 RPSA RRAS RRAS2 RRBP1 RRP1 RRP12 RRP1B RRP7A RRP8 RRS1 RSAD1 RSBN1L RSF1 RSL1D1 RSRC2 RTCB RTF2 RTN1 RTN3 RTN4 RTRAF RUFY1 RUVBL1 RUVBL2 RXRA S100A10 S100A11 S100A16 S100A4 S100A6 SACK1H SAE1 SAFB SAFB2 SAMM50 SAP18 SAP30BP SAR1B SARS2 SART1 SART3 SBNO1 SCAF1 SCAF11 SCAF4 SCAMP1 SCAMP2 SCAMP3 SCD SCFD1 SCFD2 SCML2 SCRIB SCYL1 SCYL2 SDCBP SDE2 SDHA SDHB SDR39U1 SEC11A SEC13 SEC16A SEC22B SEC23A SEC23IP SEC24B SEC24C SEC31A SEC61A1 SEC61B SEC61G SEH1L SENP1 SENP3 SEPTIN10 SEPTIN11 SEPTIN2 SEPTIN7 SEPTIN9 SERBP1 SERPINB1 SERPINH1 SETD1A SETD2 SETDB1 SETSIP SETX SF1 SF3A1 SF3A2 SF3A3 SF3B1 SF3B2 SF3B3 SF3B4 SF3B5 SF3B6 SFPQ SFSWAP SFXN1 SFXN3 SGPL1 SH3BP4 SHANK2 SHC1 SHCBP1 SHKBP1 SHMT2 SHTN1 SIN3A SIPA1L3 SIRT1 SIRT3 SKP1 SLAIN2 SLC12A2 SLC16A1 SLC1A5 SLC25A1 SLC25A10 SLC25A11 SLC25A13 SLC25A15 SLC25A22 SLC25A3 SLC25A4 SLC25A5 SLC25A6 SLC26A2 SLC27A2 SLC27A4 SLC2A1 SLC30A5 SLC30A6 SLC30A7 SLC33A1 SLC38A2 SLC39A14 SLC3A2 SLC4A1AP SLC4A2 SLC4A7 SLC67A1 SLC7A5 SLIRP SLTM SLU7 SMAD2 SMARCA1 SMARCA2 SMARCA4 SMARCA5 SMARCB1 SMARCC1 SMARCC2 SMARCD1 SMARCD2 SMARCD3 SMARCE1 SMC1A SMC2 SMC3 SMC4 SMC5 SMC6 SMCHD1 SMN1 SMNDC1 SMPD4 SNAP23 SND1 SNRNP200 SNRNP40 SNRNP70 SNRPA SNRPA1 SNRPB2 SNRPC SNRPD1 SNRPD2 SNRPF SNRPN SNTB2 SNU13 SNW1 SNX17 SNX9 SOAT1 SON SP1 SPAG5 SPAG7 SPAG9 SPART SPATS2 SPATS2L SPCS3 SPDL1 SPECC1 SPECC1L SPEN SPOPL SPTAN1 SPTBN1 SPTLC1 SPTY2D1 SQLE SQOR SQSTM1 SRBD1 SRC SRCAP SRD5A1 SREBF1 SREK1 SRFBP1 SRGAP2C SRP14 SRP19 SRP54 SRP68 SRP72 SRP9 SRPK1 SRPK2 SRPRA SRPRB SRRM1 SRRM2 SRRT SRSF1 SRSF10 SRSF11 SRSF3 SRSF4 SRSF6 SRSF7 SRSF8 SRSF9 SSB SSBP1 SSR4 SSRP1 STAG2 STAM STAMBPL1 STAT1 STAT3 STAU1 STAU2 STBD1 STIM1 STIM2 STMN1 STOM STOML2 STRAP STRBP STRN4 STT3A STT3B STX18 STX5 STX7 STX8 STXBP2 STXBP3 SUB1 SUCLA2 SUCLG1 SUCLG2 SUGP1 SUGP2 SUGT1 SUMF1 SUMO1 SUMO3 SUN1 SUPT16H SUPT5H SUPT6H SUPT7L SURF4 SURF6 SUZ12 SVIL SYAP1 SYF2 SYMPK SYNCRIP SYNE1 SYNE2 SYNM SYNPO SYNRG SYTL4 TACC1 TACC2 TADA1 TAF10 TAF12 TAF15 TAF4 TAF5 TAF5L TAF6 TAF6L TAF9B TAGLN2 TAMM41 TARDBP TARS2 TASOR TASOR2 TAX1BP1 TAX1BP3 TBC1D5 TBCB TBL1XR1 TBL1Y TBL2 TBL3 TCERG1 TCOF1 TCP1 TDP2 TECR TENT4B TEX10 TEX2 TEX264 TFAM TFB2M TFG TFIP11 TFRC TGM2 THNSL1 THOC1 THOC2 THOC3 THOC6 THRAP3 TIMELESS TIMM23 TIMM29 TIMM50 TJP1 TK1 TKT TLK2 TLN1 TM9SF3 TMEM160 TMEM165 TMEM209 TMEM33 TMF1 TMOD3 TMPO TMX1 TNFRSF1A TNIK TNPO1 TNPO3 TNRC6A TNS3 TOLLIP TOMM22 TOMM40 TOMM70 TOP1 TOP2A TOP2B TOP3A TOR1AIP1 TOR1AIP2 TOR4A TOX4 TP53BP1 TPD52L2 TPM4 TPR TPX2 TRA2A TRA2B TRAM1 TRAP1 TRAPPC9 TRIM23 TRIM24 TRIM25 TRIM27 TRIM28 TRIM33 TRIM4 TRIP11 TRIP12 TRIP4 TRMT10C TRMT1L TRMT2B TRMT6 TRMT61A TRMU TRRAP TRUB2 TSFM TSG101 TSLIG3A TSLIG3B TSPYL1 TSSC4 TTC1 TTC19 TUBA3E TUBA4A TUBA8 TUBAL3 TUBB TUBB3 TUBB4A TUBB4B TUBB6 TUBG1 TUFM TWF2 TWNK TXLNA TXN TXNDC12 TXNDC5 TXNL1 TXNRD1 TYW1B U2AF2 U2SURP UACA UBA1 UBAP2 UBAP2L UBC UBE2A UBE2I UBP1 UBQLN4 UBR5 UBTF UBXN1 UCHL1 UGDH UHRF1 UIMC1 UNC45A UNC93B1 UPF1 UQCRC1 UQCRC2 URB1 URB2 USE1 USO1 USP10 USP11 USP28 USP3 USP33 USP34 USP36 USP39 USP42 USP5 USP7 USP9Y UTP14A UTP15 UTP18 UTP20 UTP3 UTP4 UTP6 UTRN UTS2 UXT VAC14 VAMP5 VANGL1 VAPA VAPB VASP VAT1 VBP1 VCL VCP VDAC1 VDAC2 VDAC3 VEZF1 VEZT VIM VIRMA VMP1 VPS13C VPS29 VPS35 VPS72 VRK2 VRK3 VWA8 WAC WASHC2A WBP11 WDFY1 WDHD1 WDR1 WDR11 WDR12 WDR18 WDR26 WDR3 WDR33 WDR36 WDR43 WDR46 WDR55 WDR70 WDR72 WDR75 WDR77 WDR82 WDR83 WFS1 WRNIP1 WTAP XAB2 XIAP XPC XPO1 XPR1 XRCC5 XRCC6 XRN1 XRN2 XTBD1 YARS2 YBX1 YBX3 YIF1B YLPM1 YTHDC1 YTHDC2 YTHDF1 YTHDF2 YTHDF3 YWHAB YWHAE YWHAG YWHAQ YWHAZ YY2 ZBED5 ZBTB10 ZBTB11 ZBTB21 ZBTB38 ZBTB7A ZC3H11A ZC3H13 ZC3H14 ZC3H15 ZC3H18 ZC3H4 ZC3HAV1 ZC3HC1 ZCCHC3 ZCCHC8 ZDHHC17 ZDHHC5 ZFC3H1 ZFHX3 ZFP91 ZFR ZFYVE16 ZMAT2 ZMYM2 ZMYM3 ZMYM4 ZMYND8 ZNF148 ZNF185 ZNF207 ZNF217 ZNF280C ZNF280D ZNF281 ZNF318 ZNF326 ZNF384 ZNF428 ZNF512 ZNF592 ZNF598 ZNF609 ZNF618 ZNF638 ZNF687 ZNF800 ZNHIT6 ZRANB2 ZW10 ZWINT ZYX
